Paper: PMC7254846
Gene lists read by software from the paper's tables and supplementary files (Rummagene). Names were converted to human gene symbols, whatever the organism studied; row order is not kept.

Column: supplementary_table_s2_ddaa058.docx-0-Gene
Caption: to be associated with neck or shoulder pain, all of which are represented in **Supplementary Material, Table S2**  Click here for additional data file
Genes (26): RHOA, CGREF1, AP1G1, DAG1, NCAM1, ZNF423, MED12L, ILF3, P2RY12, ZNF821, TMOD2, DCC, TCTA, SLC44A2, LCOR, BSN, IST1, ATXN1L, NICN1, SDCCAG8, FOXP2, EYS, GPX1, STEAP4, AGBL5, PTBP1
